Source: Rummagene, which extracts columns of genes from supplementary tables. Genes are given as human symbols even where the study used another organism, and not in the table's order.

Genes (1199): ABCG2 ABCG4 ABHD10 ABHD5 ABHD8 ACAA2 ACADS ACBD5 ACOT11 ACOX1 ACP7 ACTR3B ACYP2 ADAMTS15 ADAMTS7 ADARB1 ADD3 ADGRF1 ADGRL1 ADSL AFG2B AGO4 AGR2 AIDA AIFM2 AJAP1 AK2 AK9 AKAP12 AKTIP ALDH5A1 ALG11 ALOX12B ALOX15B AMD1 AMN AMPD2 AMPD3 AMY2B ANKLE1 ANKMY1 ANKRD13B ANKRD13C ANKRD22 ANKRD34A ANKRD49 ANP32B ANP32E ANTXR1 AOX1 AP3B2 APBA1 APBB1 APBB2 APEX1 APH1B APLN APOBEC3A APOBEC3B AQP6 ARFGEF3 ARHGAP11B ARHGAP21 ARHGEF10L ARL10 ARL6IP5 ARPC5L ARRDC4 ASF1A ASF1B ASNS ASPM ASPRV1 ASTN1 ATAD5 ATF3 ATG3 ATG9B ATOSA ATP11A ATP11C ATP2C2 ATP6V1A AURKA AURKB AZGP1 B3GALT4 BACE1 BAZ1B BBOX1 BCL11A BCL2L2-PABPN1 BCL7A BDKRB2 BEST1 BICDL1 BIRC2 BLM BLMH BMF BNIP3L BPIFC BRCA1 BRCA2 BRSK1 BSN BSPRY BUB1 C15orf62 C17orf113 C2orf66 C6orf15 C9orf152 CA2 CACNA2D4 CAD CALB1 CALM3 CALML4 CAMKK2 CANT1 CAPN14 CAPN3 CARD18 CARD6 CASP1 CASP4 CAVIN2 CCBE1 CCDC117 CCDC126 CCDC144A CCDC17 CCDC69 CCDC77 CCDC80 CCN1 CCNA2 CCNB1 CCNB2 CCNB3 CD320 CD44 CD55 CDC20 CDC25A CDC25C CDC37L1 CDC45 CDC6 CDCA2 CDCA3 CDCA5 CDCA7 CDCA8 CDK1 CDK11B CDK14 CDK18 CDK6 CDKN2A CDKN2D CDSN CDT1 CDV3 CENPE CENPF CENPM CENPO CENPW CEP128 CEP152 CEP55 CEP83 CEP85 CEP97 CERS2 CERS3 CETN2 CFAP206 CFAP57 CGNL1 CHAC1 CHFR CHIC1 CHMP4A CHP2 CHRNB2 CHST14 CHST3 CHST6 CHSY3 CIRSR CIT CKS2 CLDN17 CLDN23 CLDN4 CLDND1 CLMP CMBL CNFN COA6 COL12A1 COL17A1 COL1A1 COL22A1 COL23A1 COL27A1 COL4A1 COL4A2 COL4A6 COL7A1 COL8A1 COQ8A COX17 COX7C COXFA4L3 CPA4 CPAP CPEB3 CPLX1 CPNE7 CPSF1 CPT1C CRCT1 CREBL2 CRTAM CSRNP1 CST6 CSTB CTAGE6 CTAGE8 CTH CTNNAL1 CTNNB1 CTPS1 CTSS CTSV CXCL10 CXCL11 CXCL14 CXCL8 CXXC5 CYB561D1 CYB5D1 CYFIP2 CYP1A1 CYP4F12 CYP4F22 CYSRT1 DAB2 DAPP1 DCPH1 DCT DCTN4 DDIAS DDX11 DDX39B DDX54 DDX6 DDX60 DEFB103A DEFB103B DEGS2 DENND1B DENND2D DENND5A DEPDC1B DEPDC7 DERL1 DHCR24 DHRS9 DHX33 DHX37 DIAPH3 DISP2 DLC1 DLGAP5 DLK2 DLX1 DMGDH DMTN DNAJB9 DNASE1L2 DNTTIP2 DTL DUSP19 DUSP2 DYNC2H1 DYNC2LI1 DYNLT4 DYRK3 DYSF DZIP1 DZIP1L E2F1 E2F2 E2F6 E2F8 ECM2 EEF1A1 EEF2 EEPD1 EFEMP1 EFR3A EGFL8 EGR3 EHD1 EIF3H EIF3J EIF4E3 EIF4EBP1 EIF5A2 ELF3 ELF5 ELFN2 ELK3 ELK4 ELMOD1 ELOVL4 EMC10 EMC6 EMC8 ENDOU ENOX1 EPB41L5 EPGN EPHA4 EPHB2 EPS8 ERBB3 ERCC6L ERICH5 ERVMER34-1 ESPL1 ESYT3 EVPL EXO1 EXOC6 EXOSC5 EXOSC7 FA2H FAM107B FAM110C FAM111B FAM161B FAM177A1 FAM187A FAM241B FAM25A FAM3D FAM43A FAM47E-STBD1 FANCA FANCD2 FASN FAT2 FBN2 FBXO25 FBXO33 FBXO48 FBXO5 FBXO8 FCHSD1 FECH FEM1B FGF2 FHL1 FHOD1 FICD FIG4 FJX1 FKBP14 FKBP5 FKBPL FLOT2 FLRT2 FLRT3 FLVCR1 FLVCR2 FN1 FN3K FNDC4 FOXD1 FOXE1 FOXL2NB FOXM1 FRMPD1 FRYL FSTL1 FTH1 FUCA1 FUT1 FUT2 FUT3 FUT4 FUT8 FZD1 G3BP2 GADD45B GANAB GAS2L3 GAS7 GASK1B GBP1 GBP6 GCA GCH1 GCKR GCOM1 GDF15 GDPD3 GGACT GGPS1 GHR GINM1 GINS1 GINS2 GINS4 GJA1 GJA5 GJB4 GLDC GLIPR2 GLRX GMNN GNA12 GNAO1 GNG10 GOLT1A GP1BA GP1BB GPAT3 GPC4 GPR173 GPR75-ASB3 GPRASP1 GPRC5C GPSM2 GRAMD2B GRB10 GRHL1 GSDMA GSKIP GTPBP2 H1-2 H2AC8 H4C5 H4C8 HADH HAS2 HAUS2 HAUS7 HBEGF HCAR2 HCAR3 HDHD2 HEATR3 HELLS HERC6 HES4 HES7 HIC1 HID1 HINT2 HIPK4 HMGA2 HMGB1 HMOX1 HOMER2 HOOK1 HOXC6 HPF1 HPGD HR HS3ST3B1 HS6ST2 HSD11B2 HSD17B14 HSDL2 HSPA5 HSPB8 HTATSF1 ICAM5 IER2 IFFO1 IFI27 IFI44 IFNAR1 IFT57 IGFL3 IGFN1 IKZF3 IKZF4 IL12A IL12RB2 IL13RA2 IL18BP IL18R1 IL1B IL1R2 IL27RA IL33 IL33R IL37 IL38 IL3RA ILDR1 INA ING3 INSIG1 IQGAP3 IRF7 ISCA2 ISG15 ITGA6 ITPK1 ITPR2 IVNS1ABP JHY JPH1 JPH2 KAT2B KCNMB3 KCNQ5 KCNS1 KCNS2 KCTD11 KCTD14 KCTD17 KCTD4 KDM2A KIF11 KIF14 KIF15 KIF18A KIF20A KIF20B KIF23 KIF24 KIF26A KIF2C KIF4A KIRREL1 KLF4 KLHDC8A KLHL31 KLK6 KLK9 KLRG2 KNL1 KPRP KREMEN2 KRT222 KRT23 KRT33B KRT37 KRT75 KRT78 KRT80 KYAT1 LAMA3 LAMB1 LAMP3 LAMTOR1 LARGE2 LARP6 LAT2 LCE1A LCE1C LCE1F LCE2A LCE2B LCE2C LCE2D LCE3A LCE3C LCE3D LCE3E LCE6A LCN2 LDLRAD2 LGALS9B LGI2 LGR5 LHFPL2 LHFPL4 LIMD2 LIMS1 LMLN LMNB1 LNX1 LONP2 LONRF2 LPAR2 LPAR6 LPCAT1 LPCAT4 LPP LRIG3 LRRC49 LTB4R LTB4R2 LTBP2 LY96 LYPD6 MAB21L4 MAD2L1 MAFG MAGEH1 MAGT1 MAIP1 MAP1LC3A MAP3K8 MAP7D2 MAPK11 MAPK15 MATCAP2 MBNL3 MC1R MCCC2 MCM10 MCM3 MCM7 MCRIP2 MDFIC MED30 MED31 MEGF6 MEX3A MFNG MGAT4A MICAL2 MICAL3 MINAR1 MKI67 MMP1 MMP10 MMP9 MOB3C MOB4 MOCS1 MORN3 MPHOSPH9 MPZL3 MRFAP1L1 MRM1 MRPL44 MSL3 MSRB2 MT1E MT1X MT2A MTA1 MTHFD1 MTHFD2 MTNAP1 MUC1 MUC20 MX1 MYB MYBL2 MYC MYL9 MYO15B MYO3B MYO5C NALF2 NAP1L5 NASP NAT1 NCAPD2 NCAPG NCAPG2 NCCRP1 NCEH1 NCF2 NCR3LG1 NDC80 NDE1 NDRG2 NDRG4 NDUFA10 NEDD4 NEFL NEK2 NEK7 NEMP1 NETO1 NEXN NFE2L2 NGFR NIBAN1 NID1 NID2 NKAP NMI NOLC1 NOP16 NOPCHAP1 NOS3 NPEPPS NPFFR2 NPIPB2 NPM1 NPM3 NPR1 NR1D1 NR6A1 NRCAM NRP2 NSUN7 NT5DC3 NTM NTSR1 NUDT11 NUDT4 NUF2 NUSAP1 NYNRIN OASL OBSCN OLAH ONECUT3 ORC1 ORC6 OSBP2 OSCP1 OSR1 OVGP1 OVOL1 OVOL2 P2RX4 P2RX5 P3H2 PADI1 PAFAH2 PALM PALM2AKAP2 PALMD PAPPA2 PAQR4 PARD6A PARD6B PBK PBX4 PCCB PCDHA4 PCDHB14 PCDHGA12 PCDHGB1 PCDHGC4 PCF11 PCGF2 PCLAF PCLO PCNX3 PCSK5 PDCD11 PDK4 PDLIM5 PDPN PDXP PEG10 PEX11G PEX2 PFAS PFKFB3 PGM2L1 PHACTR2 PHACTR3 PHACTR4 PHLPP2 PHYHIP PKIA PKMYT1 PKN1 PLA2G15 PLA2G2F PLA2G4A PLA2G4B PLAAT3 PLAGL1 PLAUR PLCXD2 PLEKHA7 PLEKHG6 PLIN2 PLSCR3 PLXND1 PMS1 PNPLA2 POC1A PODXL2 POLE3 POLE4 POLG2 POLQ POLR2H POP4 POPDC1 POU2F2 POU3F1 PPAN PPARD PPARGC1B PPIH PPP2R5B PRB1 PRB2 PRC1 PRDM1 PRELID2 PRICKLE2 PRICKLE4 PRIMPOL PRKCA PRKCH PRPF38B PRPS1 PRR11 PRR5L PRR9 PRRG1 PRSS27 PRXL2B PRXL2C PSD3 PSMA7 PSRC1 PTER PTGER3 PTGR3 PTHLH PTMA PTPN5 PTPRCAP PTPRZ1 PURA PVR PYGM PYROXD1 QSOX2 RAB15 RAB22A RAB30 RAB42 RAB6B RABGEF1 RABL2B RAD51 RAD54L RALB RALGAPA2 RAP1A RAP1GAP RARRES1 RASGEF1B RASL10B RASSF3 RAVER1 RBBP5 RBM47 RBM7 RBMS1 RBP7 RDH12 RELCH RFC3 RFT1 RFX5 RGS10 RGS16 RHBG RIPK3 RIPPLY2 RIT1 RMDN2 RNASE7 RND1 RNF128 RNF138 RNF222 RNF223 RNF225 RNF39 RNFT1 ROBO4 RPP25 RPP25L RPTN RRAGC RRM2 RRM2B RSL1D1 RTCA RTF2 RTN4RL1 RUMY3 S100P S1PR3 S1PR5 SACK1C SACK1D SACK1E SALL4 SAMD15 SCFD2 SCN4B SCNN1B SCNN1D SCP2 SDCBP2 SDK1 SDK2 SDR16C5 SDR9C7 SEC24A SEC24D SELPLG SEMA3D SEMA4D SERPINB1 SERPINE1 SFR1 SGO1 SGO2 SH2D4A SH3BGR SH3BGRL2 SH3BP2 SH3GL2 SH3RF1 SHANK2 SHC2 SHC3 SHCBP1 SHISA4 SHROOM2 SIRT1 SKA1 SKAP2 SKP2 SLAMF7 SLC10A3 SLC13A3 SLC16A9 SLC25A4 SLC26A7 SLC29A1 SLC29A3 SLC30A6 SLC35A4 SLC41A2 SLC46A3 SLC5A1 SLC5A6 SLC67A2 SLC68A1 SLC6A8 SLC7A11 SLC7A4 SLC7A8 SLCO2A1 SMC4 SMIM7 SMPD3 SNCG SNURF SNX15 SNX16 SNX19 SNX3 SOCS1 SOD2 SOD3 SOX11 SPAG1 SPAG5 SPATA13 SPATA33 SPATA6L SPC24 SPC25 SPMAP2 SPNS2 SPOCD1 SPRR2A SPRR2B SPRR2D SPRR2E SPRR2F SPRR2G SPRR5 SPTY2D1 SRGAP3 SS18L2 ST6GALNAC3 STARD3NL STEAP1 STMN3 STRN STX12 STYK1 SULT1A1 SULT2B1 SUN3 SVEP1 SVIP SYNE1 SYNM SYNRG SYT12 SYT8 TAB2 TACC3 TAF2 TANC1 TBC1D14 TBCEL TCEA1 TCEA3 TCEANC TCF3 TCOF1 TCP10L TCP11L2 TCTN2 TDRP TEAD2 TEC TEDC1 TENM3 TENM4 TENT4A TENT5B TES TFAP4 TFCP2L1 TFPI2 TGFBI TGIF1 TGIF2 TGIF2-RAB5IF TGM3 THAP12 THBD THBS1 THBS2 THEMIS2 THSD4 TIGD2 TLCD3A TLL1 TLL2 TLN2 TLR2 TM2D3 TM4SF1 TM6SF1 TM9SF1 TMCC3 TMEM109 TMEM164 TMEM170A TMEM198 TMEM200A TMEM201 TMEM216 TMEM53 TMEM61 TMEM63C TMEM70 TMEM86A TMEM9B TMPRSS11E TMPRSS4 TNFAIP3 TNFRSF19 TNFRSF1B TNFRSF6B TNFRSF8 TNFRSF9 TNFSF9 TNNI2 TNS4 TOLLIP TOM1L1 TOMM22 TOP1 TOP1MT TOPORS TOR1AIP1 TP53 TP53AIP1 TP53BP2 TPM2 TPM4 TPX2 TRAIP TRAP1 TREM2 TRIM23 TRIM32 TRIM34 TRIM45 TRIM5 TRIM72 TRIOBP TRIP13 TROAP TSFM TSHZ1 TSHZ2 TSPAN17 TSPAN33 TTC39A TTLL11 TTLL7 TTYH2 TWF1 TYMS TYR TYRP1 UBE2C UBE2Q2 UBE2V2 UGT1A1 UHRF1 UNC13A UNC13D UNC5B UPK2 UPP1 USO1 USP2 USP35 USP40 VASN VCAN VGF VPS33A VPS35 VSIG10 VSIG10L VTCN1 VWA1 WASL WBP1L WDR35 WDR62 WDSUB1 WFDC12 WFDC5 WNT3A XAF1 XKRX XPOT XRCC2 YEATS4 YOD1 YPEL4 ZBTB16 ZBTB5 ZCCHC3 ZDHHC11 ZDHHC18 ZFR2 ZFYVE1 ZHX1 ZNF114 ZNF165 ZNF18 ZNF182 ZNF195 ZNF267 ZNF28 ZNF283 ZNF329 ZNF346 ZNF35 ZNF418 ZNF48 ZNF488 ZNF530 ZNF550 ZNF551 ZNF584 ZNF615 ZNF616 ZNF618 ZNF620 ZNF672 ZNF681 ZNF689 ZNF696 ZNF709 ZWINT
Column: 41423_2025_1264_MOESM4_ESM.xlsx-Table_S7-Unnamed_7

Genes (168): ABCG4 ACP7 ADGRF1 AKAP12 ALOX12B ANKRD22 APOBEC3A ARHGEF10L ASPRV1 ATG9B ATOSA ATP2C2 BIRC2 BNIP3L BPIFC C15orf62 C6orf15 CDSN CERS3 CGNL1 CLDN17 CLDN4 CLDND1 CNFN COXFA4L3 CPEB3 CRCT1 CTAGE8 CXXC5 CYB561D1 CYP1A1 CYP4F12 CYP4F22 CYSRT1 DAPP1 DCPH1 DEGS2 DHRS9 DNASE1L2 EGR3 ELF3 ELF5 ELMOD1 ELOVL4 ENDOU EPGN ERBB3 ESYT3 FA2H FAM110C FAM177A1 FAM25A FAM43A FCHSD1 FLVCR2 FNDC4 FRMPD1 GAS7 GCKR GCOM1 GDPD3 GJB4 GLRX GPAT3 GRAMD2B GRHL1 GSDMA H4C5 HBEGF HCAR3 HID1 HMOX1 HPGD IGFN1 IL1B IL33R IL37 IL38 KAT2B KCTD11 KLK9 KPRP KRT222 KRT23 KRT33B KRT37 KRT78 KRT80 LAT2 LCE1C LCE1F LCE3A LCE3C LCE3D LCE3E LCN2 LNX1 MAB21L4 MAP3K8 MMP1 MPZL3 MTNAP1 NCCRP1 NCF2 OVOL1 PADI1 PARD6B PBX4 PLA2G2F PLA2G4B PLAUR PPARD PRDM1 PRKCH PRR9 PRSS27 PRXL2B PTGER3 RAP1A RAP1GAP RARRES1 RASGEF1B RDH12 RHBG RNASE7 RNF222 RNF223 RNF225 RNF39 RPP25 RPTN SCNN1B SCNN1D SDCBP2 SDR9C7 SLC5A1 SMPD3 SPATA6L SPNS2 SPRR2A SPRR2B SPRR2D SPRR2E SPRR2F SPRR2G SPRR5 STYK1 SULT2B1 TCP11L2 TGM3 TLCD3A TMEM86A TMPRSS4 TTC39A UGT1A1 UNC13D UPP1 USP2 VASN VSIG10L WFDC5 XKRX ZNF165 ZNF283 ZNF418 ZNF48 ZNF620 ZNF681
Column: 41423_2025_1264_MOESM4_ESM.xlsx-Table_S10-Table_S10_List_of_FICZ-induced_or_FICZ-suppressed_and_OVOL1-dependent_genes

Genes (129): ADAMTS15 AMD1 AOX1 APBA1 AURKB BDKRB2 BRCA2 CCDC80 CCN1 CCNA2 CCNB1 CCNB2 CD320 CD44 CDC6 CDCA3 CDCA8 CDK18 CDKN2A CDV3 CENPF CENPO CEP55 CIT CMBL COL22A1 COL4A2 COX7C CXCL14 DDIAS DEPDC1B DEPDC7 DIAPH3 DLGAP5 DTL E2F2 EFEMP1 ELFN2 EPHA4 ERVMER34-1 EXOSC5 FANCA FANCD2 FBN2 FJX1 FLOT2 FN1 GASK1B GINS4 GJA5 GNA12 GPC4 HAUS7 HMGB1 HSD11B2 IL27RA IQGAP3 KDM2A KIF11 KIF20A KIF23 KIF24 KIF2C KIF4A KLRG2 KNL1 LTBP2 MAD2L1 MCM10 MCM7 MKI67 MOB3C MOCS1 MT1E MT1X MT2A MYBL2 MYO3B NASP NCAPG NETO1 NT5DC3 P3H2 PALM2AKAP2 PALMD PAQR4 PCDHGC4 PDPN PEG10 PEX2 PKMYT1 PLA2G15 POC1A POLQ PPARGC1B PRICKLE2 PTHLH RASL10B RFC3 S1PR3 S1PR5 SACK1D SCN4B SDK1 SHCBP1 SLC16A9 SNX15 SOD2 SPATA33 TACC3 TEDC1 TENM4 THBS1 THBS2 THSD4 TLL1 TP53 TP53AIP1 TPX2 TRAIP TREM2 TRIP13 TROAP TTYH2 UBE2C ZNF329 ZNF346 ZNF584 ZWINT
Column: 41423_2025_1264_MOESM4_ESM.xlsx-Table_S10-Unnamed_1

Genes (531): AAMDC ACADS ACAT2 ACKR3 ACO1 ACP7 ADAM12 ADAMTS1 ADAR ADCY1 ADGRL3 ADRB2 AEBP1 AHR AIM2 AJM1 AKAP12 ALDH1A3 ALDH3A1 ALDH3B2 ALOX15B AMOTL2 ANKRD18B ANPEP ANXA6 AOC2 APOL1 APOL2 APOL3 APOL4 APOL6 AQP1 ARSJ ASPNAT ATF3 ATOSB ATP6V1C2 AVPI1 B2M BATF2 BMP6 BNIPL BPIFC BST2 BTN3A1 BTN3A3 C17orf113 C19orf81 C1R C1S C1orf74 CABLES2 CACNA1G CALHM5 CALR CASP14 CAVIN2 CCDC167 CCDC196 CCL5 CCN2 CD55 CDADC1 CDH1 CDHR1 CDK19 CDK2AP2 CEACAM1 CENPI CETN2 CGN CH25H CIART CIDEA CIMAP1B CIMAP3 CITED2 CLDN16 CLDN4 CLIC3 CLIP2 CLTRN CMPK2 CNFN CNNM1 CNTN1 CNTNAP1 COL13A1 COL1A1 COX6A1 CPA4 CPNE2 CPT1B CRCT1 CRELD2 CX3CL1 CXCL10 CXCL11 CXCL5 CXCL8 CXCL9 CYP1A1 CYP1B1 CYP24A1 CYP2J2 CYP4F22 CYS1 CYSRT1 DBI DCPH1 DDN DDX60 DDX60L DHX58 DKK1 DLK2 DNAAF11 DNASE1L1 DOK4 DPP4 DRAP1 DTX3L DUSP1 DUSP10 DUSP2 EBP EDN1 EFCAB5 EIF2AK2 EIF3C EIF4EBP2 EIF5A2 ELFN2 ELMOD1 EPHA4 EPHB3 EPS8 EPSTI1 ERO1B ETS1 ETV7 EXOC3L1 FAABTP FAM180A FAM53A FCGBP FDPS FGF2 FGFR3 FGFR4 FIGN FKBP2 FNDC4 FOXQ1 FST GAL GATA3 GBGT1 GBP1 GBP4 GCLC GDA GJA5 GLTP GMPR GNPNAT1 GPHRA GPR68 GPRC5A GPX3 GSDMA GXYLT1 H1-0 HAP1 HDAC9 HELZ2 HERC5 HERC6 HES4 HES7 HLA-B HLA-C HLA-F HPGD HS3ST1 HSD17B14 HSH2D HSP90B1 HYOU1 ID1 IDI1 IFI16 IFI27 IFI35 IFI44 IFI44L IFI6 IFIH1 IFIT1 IFIT2 IFIT3 IFIT5 IFITM1 IFITM2 IFITM3 IFNL1 IFT172 IGFBP5 IGFBP6 IKBIP IL15RA IL27RA IL36G IL36RN ILK INHA INTU IQCK IRF6 IRF7 ISG15 ISG20 ITGAV ITGB1 ITGB8 KAT2B KBTBD8 KCNJ5 KIF21B KLHDC7B KLK8 KPRP KRT13 KRT34 KRT78 KRTAP2-3 LAMP3 LAP3 LCE1A LCE1B LCE1D LCE1F LCE2A LCE2C LCE3A LCE3C LCE3D LCE3E LCN2 LGALS1 LGALS3BP LGALS9 LGALS9B LIF LIMD2 LIPH LOC102724560 LOXL2 LRAT LRATD1 LRRC58 LRRCC1 LSS LURAP1L LXN LY6D LY6E LYNX1 LYPD3 LYPD5 LYPD6B MACC1 MAL2 MANF MAP2 MAP3K3 MAPK8IP2 MARCKSL1 MBOAT2 MCF2 MDGA1 MDK MEX3A MPZL3 MSMO1 MSRB3 MT2A MTMR9 MTUS1 MUC16 MVD MX1 MX2 MYADM MYCN MYD88 MYL9 MYO3B MYORG NALCN NANOS1 NATD1 NBN NCCRP1 NCOA7 NFIA NHSL2 NKAPL NKX1-2 NLRC5 NLRP10 NMI NOCT NOG NR1D1 NR2F2 NSDHL NT5C3A NT5DC2 NTAN1 NUCB2 OAS1 OAS2 OAS3 OASL OCEL1 ORAI2 OSBP2 OSCP1 OSR2 OST4 PADI3 PAPSS2 PARP10 PARP12 PARP14 PARP9 PBXIP1 PCDH1 PCGF5 PCLO PCSK9 PCYT2 PDE2A PDHX PDIA4 PDZD2 PEX12 PGLYRP4 PIMREG PINK1 PKIB PLA2G4D PLAAT4 PLEKHA4 PLEKHA7 PLEKHF1 PLK2 PLSCR1 PMAIP1 PML PMM1 PNPT1 POU3F1 PRR11 PRR9 PRUNE2 PSD3 PSENEN PSMB8 PSMB9 PTGER4 PTPN22 RAB13 RAB39B RAET1G RANBP6 RASGRP3 RASSF5 RCHY1 RDH12 REPS2 RFLNB RGPD8 RGS16 RGS2 RIGI RND3 RNF213 RNF217 RNF222 RPL26 RSAD2 RTKN2 S100A12 S100A13 S100A2 S100A7 S100A8 S100A9 S1PR1 SAMD4A SAMD9 SAMD9L SAMHD1 SANBR SBSN SCAMP5 SCNN1A SDR9C7 SECTM1 SEMA3A SEMA3D SEMA4A SEMA5B SEPSECS SERTAD4 SETD7 SFXN5 SGK1 SGPP2 SHFL SHISA9 SIAH3 SLC15A3 SLC1A3 SLC2A12 SLC2A6 SLC6A15 SLFN5 SMIM41 SMOC1 SMPD3 SMTNL1 SP100 SP110 SPA17 SPCS3 SPOCD1 SPRR1B SPRR2E SPRR2G SRCIN1 SRGAP3 SSUH2 ST3GAL5 ST6GALNAC5 STAC STARD5 STAT1 STAT2 STK32B SUSD4 SVEP1 SYBU SYN1 SYNC SYNPO SYNPO2 TAF10 TAGAP TAP1 TAP2 TARBP2 TBC1D10A TBC1D30 TBCEL TDRD7 TENT4B TENT5A TFPI2 TFR2 TGFB1I1 TGFB2 TGM2 TGM5 THBS3 THEMIS2 TIPE1 TLR3 TM7SF2 TMEM120A TMEM256 TMEM268 TMEM45B TMPRSS13 TNC TNFSF10 TNFSF18 TP53INP2 TPRG1L TRAF3IP3 TREX2 TRIM14 TRIM21 TRIM22 TRIM23 TRIM5 TRIM69 TSPYL5 TTBK1 TUBA1A TUBB2A TWNK TXNIP TYMP UBA7 UBE2L6 UBE2V2 UCHL3 UNC93B1 UQCC6 USP18 VAT1 VGF WFDC5 XAF1 XDH XKRX XYLT1 YOD1 ZDHHC20 ZFTA ZNF215 ZNF350 ZNF365 ZNF441 ZNF511 ZNF773 ZNFX1 ZPLD1
Column: 41423_2025_1264_MOESM4_ESM.xlsx-Table_S13-Table_S13_List_of_the_differentially_expressed_genes_in_NHEKs_treated_with_siAHR_TSB_versus_siNC_TSB

Genes (530): AAMDC ACADS ACAT2 ACKR3 ACO1 ACP7 ADAM12 ADAMTS1 ADAR ADCY1 ADGRL3 ADRB2 AEBP1 AHR AIM2 AJM1 AKAP12 ALDH1A3 ALDH3A1 ALDH3B2 ALOX15B AMOTL2 ANKRD18B ANPEP ANXA6 AOC2 APOL1 APOL2 APOL3 APOL4 APOL6 AQP1 ARSJ ASPNAT ATF3 ATOSB ATP6V1C2 AVPI1 B2M BATF2 BMP6 BNIPL BPIFC BST2 BTN3A1 BTN3A3 C17orf113 C19orf81 C1R C1S C1orf74 CABLES2 CACNA1G CALHM5 CALR CASP14 CAVIN2 CCDC167 CCDC196 CCL5 CCN2 CD55 CDADC1 CDH1 CDHR1 CDK19 CDK2AP2 CEACAM1 CENPI CETN2 CGN CH25H CIART CIDEA CIMAP1B CIMAP3 CITED2 CLDN16 CLDN4 CLIC3 CLIP2 CLTRN CMPK2 CNFN CNNM1 CNTN1 CNTNAP1 COL13A1 COL1A1 COX6A1 CPA4 CPNE2 CPT1B CRCT1 CRELD2 CX3CL1 CXCL10 CXCL11 CXCL5 CXCL8 CXCL9 CYP1A1 CYP1B1 CYP24A1 CYP2J2 CYP4F22 CYS1 CYSRT1 DBI DCPH1 DDN DDX60 DDX60L DHX58 DKK1 DLK2 DNAAF11 DNASE1L1 DOK4 DPP4 DRAP1 DTX3L DUSP1 DUSP10 DUSP2 EBP EDN1 EFCAB5 EIF2AK2 EIF3C EIF4EBP2 EIF5A2 ELFN2 ELMOD1 EPHA4 EPHB3 EPS8 EPSTI1 ERO1B ETS1 ETV7 EXOC3L1 F8A2 FAABTP FAM180A FAM53A FCGBP FDPS FGF2 FGFR3 FGFR4 FIGN FKBP2 FNDC4 FOXQ1 FST GAL GATA3 GBGT1 GBP1 GBP4 GCLC GDA GJA5 GLTP GMPR GNPNAT1 GPHRA GPR68 GPRC5A GPX3 GSDMA GXYLT1 H1-0 HAP1 HDAC9 HELZ2 HERC5 HERC6 HES4 HES7 HLA-B HLA-C HLA-F HPGD HS3ST1 HSD17B14 HSH2D HSP90B1 HYOU1 ID1 IDI1 IFI16 IFI27 IFI35 IFI44 IFI44L IFI6 IFIH1 IFIT1 IFIT2 IFIT3 IFIT5 IFITM1 IFITM2 IFITM3 IFNL1 IFT172 IGFBP5 IGFBP6 IKBIP IL15RA IL27RA IL36G IL36RN ILK INHA INTU IQCK IRF6 IRF7 ISG15 ISG20 ITGAV ITGB1 ITGB8 KAT2B KBTBD8 KCNJ5 KIF21B KLHDC7B KLK8 KPRP KRT13 KRT34 KRT78 KRTAP2-3 LAMP3 LAP3 LCE1A LCE1B LCE1D LCE1F LCE2A LCE2C LCE3A LCE3C LCE3D LCE3E LCN2 LGALS1 LGALS3BP LGALS9 LGALS9B LIF LIMD2 LIPH LOXL2 LRAT LRATD1 LRRC58 LRRCC1 LSS LURAP1L LXN LY6D LY6E LYNX1 LYPD3 LYPD5 LYPD6B MACC1 MAL2 MANF MAP2 MAP3K3 MAPK8IP2 MARCKSL1 MBOAT2 MCF2 MDGA1 MDK MEX3A MPZL3 MSMO1 MSRB3 MT2A MTMR9 MTUS1 MUC16 MVD MX1 MX2 MYADM MYCN MYD88 MYL9 MYO3B MYORG NALCN NANOS1 NATD1 NBN NCCRP1 NCOA7 NFIA NHSL2 NKAPL NKX1-2 NLRC5 NLRP10 NMI NOCT NOG NR1D1 NR2F2 NSDHL NT5C3A NT5DC2 NTAN1 NUCB2 OAS1 OAS2 OAS3 OASL OCEL1 ORAI2 OSBP2 OSCP1 OSR2 OST4 PADI3 PAPSS2 PARP10 PARP12 PARP14 PARP9 PBXIP1 PCDH1 PCGF5 PCLO PCSK9 PCYT2 PDE2A PDHX PDIA4 PDZD2 PEX12 PGLYRP4 PIMREG PINK1 PKIB PLA2G4D PLAAT4 PLEKHA4 PLEKHA7 PLEKHF1 PLK2 PLSCR1 PMAIP1 PML PMM1 PNPT1 POU3F1 PRR11 PRR9 PRUNE2 PSD3 PSENEN PSMB8 PSMB9 PTGER4 PTPN22 RAB13 RAB39B RAET1G RANBP6 RASGRP3 RASSF5 RCHY1 RDH12 REPS2 RFLNB RGPD8 RGS16 RGS2 RIGI RND3 RNF213 RNF217 RNF222 RPL26 RSAD2 RTKN2 S100A12 S100A13 S100A2 S100A7 S100A8 S100A9 S1PR1 SAMD4A SAMD9 SAMD9L SAMHD1 SANBR SBSN SCAMP5 SCNN1A SDR9C7 SECTM1 SEMA3A SEMA3D SEMA4A SEMA5B SEPSECS SERTAD4 SETD7 SFXN5 SGK1 SGPP2 SHFL SHISA9 SIAH3 SLC15A3 SLC1A3 SLC2A12 SLC2A6 SLC6A15 SLFN5 SMOC1 SMPD3 SMTNL1 SP100 SP110 SPA17 SPCS3 SPOCD1 SPRR1B SPRR2E SPRR2G SRCIN1 SRGAP3 SSUH2 ST3GAL5 ST6GALNAC5 STAC STARD5 STAT1 STAT2 STK32B SUSD4 SVEP1 SYBU SYN1 SYNC SYNPO SYNPO2 TAF10 TAGAP TAP1 TAP2 TARBP2 TBC1D10A TBC1D30 TBCEL TDRD7 TENT4B TENT5A TFPI2 TFR2 TGFB1I1 TGFB2 TGM2 TGM5 THBS3 THEMIS2 TIPE1 TLR3 TM7SF2 TMEM120A TMEM256 TMEM268 TMEM45B TMPRSS13 TNC TNFSF10 TNFSF18 TP53INP2 TPRG1L TRAF3IP3 TREX2 TRIM14 TRIM21 TRIM22 TRIM23 TRIM5 TRIM69 TSPYL5 TTBK1 TUBA1A TUBB2A TWNK TXNIP TYMP UBA7 UBE2L6 UBE2V2 UCHL3 UNC93B1 UQCC6 USP18 VAT1 VGF WFDC5 XAF1 XDH XKRX XYLT1 YOD1 ZDHHC20 ZFTA ZNF215 ZNF350 ZNF365 ZNF441 ZNF511 ZNF773 ZNFX1 ZPLD1
Column: 41423_2025_1264_MOESM4_ESM.xlsx-Table_S13-Unnamed_10

Genes (735): A2ML1 AASS ABCA12 ABCD3 ACADS ACADSB ACCS ACOT1 ACOT4 ADAMTS1 ADCK5 ADGRB1 ADGRB2 ADGRF1 ADGRL2 ADGRL3 ADORA2B ADRB2 AGPAT2 AKR1B10 AKR7A2 ALDH16A1 ALDH1A3 ALDOA ANKRD18B ANKRD34A ANKRD36B ANTKMT AP1S3 AP4M1 AP5Z1 ARHGAP18 ARHGAP22 ARHGAP33 ARHGAP42 ARHGDIA ARK2N ARL5B ARL6IP1 ARMC6 ARPC4 ARRDC3 ASF1A ATAD3B ATG101 ATP12A ATP5MF ATP6V1A ATP6V1G1 ATP8B2 ATXN10 AURKA AURKB B4GALT1 B4GAT1 BAD BAIAP2L2 BAIAP3 BAK1 BAZ1B BCL2L12 BCL6 BHLHA15 BIRC5 BLM BMI1 BMP6 BOLA1 BORCS6 BRI3 BRWD1 BTG1 C11orf87 C1orf122 C1orf35 C1orf74 C20orf144 CAB39 CACNA1G CACNB3 CADM1 CARNMT1 CAV2 CAVIN2 CCDC12 CCDC121 CCDC124 CCDC181 CCDC22 CCDC34 CCDC9 CCN2 CCNA2 CCNB2 CCR10 CD274 CDADC1 CDC14A CDC20 CDCA5 CDH1 CDK1 CDK14 CDK6 CEBPB CENPA CENPH CEP126 CEP170B CEP55 CEP85L CEP89 CFAP184 CFDP1 CGN CHCHD1 CHCHD2 CHIC1 CHMP6 CHTF18 CHTF8 CIART CIB1 CIT CKAP2L CKS1B CLDN1 CLDN4 CLMB CLOCK CLSPN CLSTN1 CMTM4 CNOT6 CNTLN COL9A2 COL9A3 COPRS COQ8B COX8A CPA4 CPE CRB3 CREB3L1 CREB3L4 CREG2 CROT CSNK1G2 CTDP1 CTSD CXCL5 CYB561 CYFIP2 CYP24A1 DALRD3 DAPK1 DBF4B DCAF17 DCP2 DCUN1D2 DDAH1 DDRGK1 DDX3Y DENND1B DENND2C DEPDC1 DHRS3 DMXL2 DNAL4 DNASE1L1 DNASE1L2 DNM1 DOCK11 DOHH DOK3 DPP7 DPYD DPYSL3 DRAP1 DUSP23 DYNC2I2 E2F3 ECM1 EDA EDF1 EDN1 EGR1 EI24 EIF3CL EIF4EBP2 EIF5A2 EIF5AL1 ELF3 ELFN2 ELL ELL2 ELMOD1 ELOF1 ELOVL4 ELP4 EMC10 EMP1 EMP3 ENPP5 EPB41L4B EPHB3 EPS8 EREG ERP29 ESPL1 EVA1B EXO5 EXOC3L2 FADS2 FADS3 FAM135A FAM76A FAM78B FAT4 FBF1 FBN1 FBXL6 FDPS FEN1 FGF2 FHL1 FIS1 FIZ1 FKBP2 FLNC FLYWCH2 FMN1 FOXE3 FOXM1 FOXN2 FOXQ1 FRAS1 FRAT2 GABRP GADD45B GALNT5 GBP6 GCOM1 GDNF GHDC GKN2 GMPPB GNPNAT1 GPAT3 GPD1 GPHRA GPRC5A GRAMD2B GRHL3 GTSE1 H2AC8 H2AJ H2AX H2BC21 HACD2 HAND1 HAP1 HCFC1R1 HEG1 HELB HERC3 HIGD2A HJURP HMGA2 HMGB2 HMMR HOMER3 HOOK1 HOXC4 HPS6 HS1BP3 HS2ST1 HS3ST1 HS3ST3A1 HSD17B1 HSPA4L ICOSLG IFI35 IFI44L IFIH1 IFIT1 IFIT2 IFITM2 IFT172 IGFL1 IKZF2 IL17RC IL27RA IL36G INCENP INKA1 INO80E INPP4B INSIG2 INSYN2B IQCB1 IQCE ITGB8 ITM2A JAG2 JMJD8 JOSD2 JPH2 JUND KCNJ4 KCNMA1 KCNN2 KIF18B KIF20A KIFC1 KLF11 KLF16 KLHL28 KLK10 KLK14 KLK7 KPNA5 KREMEN1 KRT13 KRT15 KRT23 KRT34 KRT80 L3MBTL2 LCE1B LCE1D LCE2A LCLAT1 LENG1 LGALS1 LIMD2 LMF2 LMO7 LOC102724428 LOX LPCAT2 LPP LRAT LRATD1 LRFN4 LRRC4 LRRC45 LRRC58 LRRCC1 LSM7 LSS LUC7L2 LY6K LYPLA2 MACC1 MAFK MAL MALL MAML2 MAP2 MAP3K5 MAPK10 MAPKAP1 MAPRE2 MARCKSL1 MATCAP2 MAZ MBD6 MCRIP1 MDM2 MED19 MEI1 MEIS2 MEX3C MFAP2 MGAT2 MGAT4A MGST3 MICOS13 MICU3 MIEF2 MIGA1 MINDY2 MKI67 MMAB MOB2 MOGS MOXD1 MPG MPND MRPL11 MRPL15 MRPL23 MRPL36 MRPL55 MRPS12 MRPS34 MT2A MTMR9 MUC1 MUC16 MVD MX2 MXD4 MYBL2 MYCN NAA38 NAAA NAB2 NALCN NAMPT NBEA NCAPH NCOA7 NDUFA1 NDUFB7 NDUFS7 NEBL NEDD9 NEK7 NEMP1 NFE2L1 NGFR NKX1-2 NOTCH2NLA NR1D1 NR2F6 NSDHL NT5C NUDT1 NUFIP2 OASL OIP5 OPLAH OR1F1 OSGIN1 OST4 OSTM1 P3H2 PABPN1 PADI1 PADI2 PALS1 PAQR3 PARM1 PBDC1 PBK PBX1 PCCA PCDH1 PCLO PCSK5 PCYT2 PDAP1 PDE1C PDGFA PDHX PDIK1L PDLIM2 PDP2 PDSS2 PEA15 PEG10 PET100 PFDN6 PGLS PHACTR3 PHLDA2 PHTF2 PIGQ PIMREG PIN1 PIP4K2A PITX1 PKIB PKIG PKMYT1 PKP3 PLA2G15 PLBD2 PLCB4 PLEKHA4 PLEKHA7 PLEKHF1 PLEKHH2 PLK1 PLK2 PMAIP1 POLR2F PPAT PPIP5K2 PPL PPP1R12C PPP1R14B PPP1R15A PPP1R37 PPP4R4 PRKAG2 PRKAR1B PRPSAP1 PRR12 PRR5 PRXL2B PSD3 PSENEN PSMB10 PTK2 PYCR3 PYGO1 QPCT RAB11FIP1 RAB5IF RAB7B RABEP2 RAN RANBP17 RARRES1 RASA2 RASGEF1A RASSF7 RBFA RBM42 RCHY1 RECK RECQL4 RELB REXO1 RGL1 RGPD5 RGS2 RHOBTB3 RHOC RIDA RNF144B RNF150 RNF187 RNH1 RPA4 RPL26 RPS6KA5 RPS6KA6 RRAS RRM2B RSAD2 RTF2 RTKN2 RTN4R RUBCNL RUNX2 RYBP S100A5 S100A6 S1PR1 SAMTOR SAR1A SCAMP5 SCEL SCNN1A SCNN1G SDF2L1 SEC24A SEM1 SEMA3A SEPSECS SERF1A SERF1B SERPINB2 SERPINE3 SESN1 SESN3 SETD3 SETD7 SFRP1 SFXN1 SFXN5 SGK1 SH3BGRL2 SH3BP5L SHARPIN SHISA9 SIAH3 SIL1 SLC10A3 SLC16A6 SLC16A7 SLC16A9 SLC25A15 SLC25A40 SLC26A11 SLC2A12 SLC2A6 SLC2A8 SLC35D1 SLC37A1 SLC37A2 SLC38A10 SLC38A12 SLC38A7 SLC39A14 SLC39A8 SLC4A7 SLC52A2 SLC5A6 SLC6A15 SLC7A11 SLC7A6 SLC9A6 SLIT2 SLITRK6 SLX9 SMIM22 SMIM41 SMOC1 SMPD3 SNN SNRNP70 SNX22 SORBS3 SPIN4 SPINDOC SPRR2A SPRR2G SPRR3 SPRY2 SPRYD4 SPSB3 SRCAP SSH2 SSUH2 ST8SIA4 STEAP2 STEAP3 STEAP4 STK11 STK38L STMN3 STOML1 STRADB STXBP4 SUCO SURF2 SYNC SYNJ1 SYNPO SYT11 SYT14 TACC3 TAF10 TAF1C TARBP2 TBCEL TEDC1 TELO2 TENT4B TENT5A TESK1 TFCP2L1 TFPI2 TFR2 TGM2 THBD THOC6 THRB THUMPD2 TIMP2 TIPE1 TLE5 TLL1 TMC7 TMED1 TMEM200B TMEM250 TMEM267 TMEM64 TMOD3 TMPRSS4 TMTC3 TMUB1 TNFAIP2 TNFRSF12A TNPO1 TOMM40 TONSL TP53INP1 TRAF3IP3 TRIM23 TRIR TRNAU1AP TSC22D4 TSKU TTBK1 TUB TUBB2A TUBB4B TXNIP TYMP UBALD1 UBALD2 UBE2C UBE2S UBE2V2 UBE2W UBXN11 UGCG UGDH UHMK1 UPK1B USF3 VASP VIPR1 WASHC4 WNT10A WTIP XKR8 YOD1 YPEL3 YWHAH ZDHHC11B ZFTA ZNF185 ZNF205 ZNF215 ZNF316 ZNF365 ZNF441 ZNF513 ZNF576 ZNF579 ZNF614 ZNF688 ZNF721 ZNF768 ZNF787 ZPLD1 ZSWIM4
Column: 41423_2025_1264_MOESM4_ESM.xlsx-Table_S14-Table_S14_List_of_the_differentially_expressed_genes_in_NHEKs_treated_with_siOVOL1_TSB_versus_siNC_TSB

Genes (734): A2ML1 AASS ABCA12 ABCD3 ACADS ACADSB ACCS ACOT1 ACOT4 ADAMTS1 ADCK5 ADGRB1 ADGRB2 ADGRF1 ADGRL2 ADGRL3 ADORA2B ADRB2 AGPAT2 AKR1B10 AKR7A2 ALDH16A1 ALDH1A3 ALDOA ANKRD18B ANKRD34A ANKRD36B ANTKMT AP1S3 AP4M1 AP5Z1 ARHGAP18 ARHGAP22 ARHGAP33 ARHGAP42 ARHGDIA ARK2N ARL5B ARL6IP1 ARMC6 ARPC4 ARRDC3 ASF1A ATAD3B ATG101 ATP12A ATP5MF ATP6V1A ATP6V1G1 ATP8B2 ATXN10 AURKA AURKB B4GALT1 B4GAT1 BAD BAIAP2L2 BAIAP3 BAK1 BAZ1B BCL2L12 BCL6 BHLHA15 BIRC5 BLM BMI1 BMP6 BOLA1 BORCS6 BRI3 BRWD1 BTG1 C11orf87 C1orf122 C1orf35 C1orf74 C20orf144 CAB39 CACNA1G CACNB3 CADM1 CARNMT1 CAV2 CAVIN2 CCDC12 CCDC121 CCDC124 CCDC181 CCDC22 CCDC34 CCDC9 CCN2 CCNA2 CCNB2 CCR10 CD274 CDADC1 CDC14A CDC20 CDCA5 CDH1 CDK1 CDK14 CDK6 CEBPB CENPA CENPH CEP126 CEP170B CEP55 CEP85L CEP89 CFAP184 CFDP1 CGN CHCHD1 CHCHD2 CHIC1 CHMP6 CHTF18 CHTF8 CIART CIB1 CIT CKAP2L CKS1B CLDN1 CLDN4 CLMB CLOCK CLSPN CLSTN1 CMTM4 CNOT6 CNTLN COL9A2 COL9A3 COPRS COQ8B COX8A CPA4 CPE CRB3 CREB3L1 CREB3L4 CREG2 CROT CSNK1G2 CTDP1 CTSD CXCL5 CYB561 CYFIP2 CYP24A1 DALRD3 DAPK1 DBF4B DCAF17 DCP2 DCUN1D2 DDAH1 DDRGK1 DDX3Y DENND1B DENND2C DEPDC1 DHRS3 DMXL2 DNAL4 DNASE1L1 DNASE1L2 DNM1 DOCK11 DOHH DOK3 DPP7 DPYD DPYSL3 DRAP1 DUSP23 DYNC2I2 E2F3 ECM1 EDA EDF1 EDN1 EGR1 EI24 EIF3CL EIF4EBP2 EIF5A2 EIF5AL1 ELF3 ELFN2 ELL ELL2 ELMOD1 ELOF1 ELOVL4 ELP4 EMC10 EMP1 EMP3 ENPP5 EPB41L4B EPHB3 EPS8 EREG ERP29 ESPL1 EVA1B EXO5 EXOC3L2 FADS2 FADS3 FAM135A FAM76A FAM78B FAT4 FBF1 FBN1 FBXL6 FDPS FEN1 FGF2 FHL1 FIS1 FIZ1 FKBP2 FLNC FLYWCH2 FMN1 FOXE3 FOXM1 FOXN2 FOXQ1 FRAS1 FRAT2 GABRP GADD45B GALNT5 GBP6 GCOM1 GDNF GHDC GKN2 GMPPB GNPNAT1 GPAT3 GPD1 GPHRA GPRC5A GRAMD2B GRHL3 GTSE1 H2AC8 H2AJ H2AX H2BC21 HACD2 HAND1 HAP1 HCFC1R1 HEG1 HELB HERC3 HIGD2A HJURP HMGA2 HMGB2 HMMR HOMER3 HOOK1 HOXC4 HPS6 HS1BP3 HS2ST1 HS3ST1 HS3ST3A1 HSD17B1 HSPA4L ICOSLG IFI35 IFI44L IFIH1 IFIT1 IFIT2 IFITM2 IFT172 IGFL1 IKZF2 IL17RC IL27RA IL36G INCENP INKA1 INO80E INPP4B INSIG2 INSYN2B IQCB1 IQCE ITGB8 ITM2A JAG2 JMJD8 JOSD2 JPH2 JUND KCNJ4 KCNMA1 KCNN2 KIF18B KIF20A KIFC1 KLF11 KLF16 KLHL28 KLK10 KLK14 KLK7 KPNA5 KREMEN1 KRT13 KRT15 KRT23 KRT34 KRT80 L3MBTL2 LCE1B LCE1D LCE2A LCLAT1 LENG1 LGALS1 LIMD2 LMF2 LMO7 LOX LPCAT2 LPP LRAT LRATD1 LRFN4 LRRC4 LRRC45 LRRC58 LRRCC1 LSM7 LSS LUC7L2 LY6K LYPLA2 MACC1 MAFK MAL MALL MAML2 MAP2 MAP3K5 MAPK10 MAPKAP1 MAPRE2 MARCKSL1 MATCAP2 MAZ MBD6 MCRIP1 MDM2 MED19 MEI1 MEIS2 MEX3C MFAP2 MGAT2 MGAT4A MGST3 MICOS13 MICU3 MIEF2 MIGA1 MINDY2 MKI67 MMAB MOB2 MOGS MOXD1 MPG MPND MRPL11 MRPL15 MRPL23 MRPL36 MRPL55 MRPS12 MRPS34 MT2A MTMR9 MUC1 MUC16 MVD MX2 MXD4 MYBL2 MYCN NAA38 NAAA NAB2 NALCN NAMPT NBEA NBL1 NCAPH NCOA7 NDUFA1 NDUFB7 NDUFS7 NEBL NEDD9 NEK7 NEMP1 NFE2L1 NGFR NKX1-2 NOTCH2NLA NR1D1 NR2F6 NSDHL NT5C NUDT1 NUFIP2 OASL OIP5 OPLAH OR1F1 OSGIN1 OST4 OSTM1 P3H2 PABPN1 PADI1 PADI2 PALS1 PAQR3 PARM1 PBDC1 PBK PBX1 PCCA PCDH1 PCLO PCSK5 PCYT2 PDAP1 PDE1C PDGFA PDHX PDIK1L PDLIM2 PDP2 PDSS2 PEA15 PEG10 PET100 PFDN6 PGLS PHACTR3 PHLDA2 PHTF2 PIGQ PIMREG PIN1 PIP4K2A PITX1 PKIB PKIG PKMYT1 PKP3 PLA2G15 PLBD2 PLCB4 PLEKHA4 PLEKHA7 PLEKHF1 PLEKHH2 PLK1 PLK2 PMAIP1 POLR2F PPAT PPIP5K2 PPL PPP1R12C PPP1R14B PPP1R15A PPP1R37 PPP4R4 PRKAG2 PRKAR1B PRPSAP1 PRR12 PRR5 PRXL2B PSD3 PSENEN PSMB10 PTK2 PYCR3 PYGO1 QPCT RAB11FIP1 RAB5IF RAB7B RABEP2 RAN RANBP17 RARRES1 RASA2 RASGEF1A RASSF7 RBFA RBM42 RCHY1 RECK RECQL4 RELB REXO1 RGL1 RGPD5 RGS2 RHOBTB3 RHOC RIDA RNF144B RNF150 RNF187 RNH1 RPA4 RPL26 RPS6KA5 RPS6KA6 RRAS RRM2B RSAD2 RTF2 RTKN2 RTN4R RUBCNL RUNX2 RYBP S100A5 S100A6 S1PR1 SAMTOR SAR1A SCAMP5 SCEL SCNN1A SCNN1G SDF2L1 SEC24A SEM1 SEMA3A SEPSECS SERF1A SERF1B SERPINB2 SERPINE3 SESN1 SESN3 SETD3 SETD7 SFRP1 SFXN1 SFXN5 SGK1 SH3BGRL2 SH3BP5L SHARPIN SHISA9 SIAH3 SIL1 SLC10A3 SLC16A6 SLC16A7 SLC16A9 SLC25A15 SLC25A40 SLC26A11 SLC2A12 SLC2A6 SLC2A8 SLC35D1 SLC37A1 SLC37A2 SLC38A10 SLC38A12 SLC38A7 SLC39A14 SLC39A8 SLC4A7 SLC52A2 SLC5A6 SLC6A15 SLC7A11 SLC7A6 SLC9A6 SLIT2 SLITRK6 SLX9 SMIM22 SMOC1 SMPD3 SNN SNRNP70 SNX22 SORBS3 SPIN4 SPINDOC SPRR2A SPRR2G SPRR3 SPRY2 SPRYD4 SPSB3 SRCAP SSH2 SSUH2 ST8SIA4 STEAP2 STEAP3 STEAP4 STK11 STK38L STMN3 STOML1 STRADB STXBP4 SUCO SURF2 SYNC SYNJ1 SYNPO SYT11 SYT14 TACC3 TAF10 TAF1C TARBP2 TBCEL TEDC1 TELO2 TENT4B TENT5A TESK1 TFCP2L1 TFPI2 TFR2 TGM2 THBD THOC6 THRB THUMPD2 TIMP2 TIPE1 TLE5 TLL1 TMC7 TMED1 TMEM200B TMEM250 TMEM267 TMEM64 TMOD3 TMPRSS4 TMTC3 TMUB1 TNFAIP2 TNFRSF12A TNPO1 TOMM40 TONSL TP53INP1 TRAF3IP3 TRIM23 TRIR TRNAU1AP TSC22D4 TSKU TTBK1 TUB TUBB2A TUBB4B TXNIP TYMP UBALD1 UBALD2 UBE2C UBE2S UBE2V2 UBE2W UBXN11 UGCG UGDH UHMK1 UPK1B USF3 VASP VIPR1 WASHC4 WNT10A WTIP XKR8 YOD1 YPEL3 YWHAH ZDHHC11B ZFTA ZNF185 ZNF205 ZNF215 ZNF316 ZNF365 ZNF441 ZNF513 ZNF576 ZNF579 ZNF614 ZNF688 ZNF721 ZNF768 ZNF787 ZPLD1 ZSWIM4
Column: 41423_2025_1264_MOESM4_ESM.xlsx-Table_S14-Unnamed_11

Genes (92): ADAMTS1 ADGRL3 ADRB2 ANKRD18B BMP6 C1orf74 CACNA1G CAVIN2 CCN2 CDADC1 CDH1 CGN CIART CLDN4 CPA4 CXCL5 CYP24A1 EDN1 EIF4EBP2 EIF5A2 ELFN2 EPHB3 EPS8 FGF2 FOXQ1 GNPNAT1 GPRC5A HAP1 HS3ST1 IFI44L IFIH1 IFIT1 IFIT2 IFITM2 ITGB8 KRT13 KRT34 LRAT LRATD1 LRRC58 LRRCC1 MACC1 MAP2 MARCKSL1 MTMR9 MUC16 MX2 MYCN NALCN NCOA7 NKX1-2 NR1D1 OASL PCDH1 PCLO PDHX PKIB PLEKHA7 PLK2 PMAIP1 PSD3 RCHY1 RGS2 RSAD2 RTKN2 S1PR1 SCAMP5 SCNN1A SEMA3A SEPSECS SETD7 SGK1 SHISA9 SIAH3 SLC2A12 SLC6A15 SMOC1 SSUH2 TBCEL TENT4B TENT5A TFR2 TGM2 TRAF3IP3 TRIM23 TXNIP UBE2V2 YOD1 ZNF215 ZNF365 ZNF441 ZPLD1
Column: 41423_2025_1264_MOESM4_ESM.xlsx-Table_S15-Table_S15_List_of_the_genes_commonly_regulated_by_AhR_and_OVOL1_in_TSB-treated_NHEKs

Genes (36): ACADS DNASE1L1 DRAP1 ELMOD1 FDPS FKBP2 IFT172 IL27RA LCE1B LCE1D LCE2A LGALS1 LIMD2 LSS MT2A MVD NSDHL OST4 PCYT2 PIMREG PLEKHF1 PSENEN RPL26 SFXN5 SLC2A6 SMPD3 SPRR2G SYNC SYNPO TAF10 TARBP2 TFPI2 TIPE1 TTBK1 TUBB2A ZFTA
Column: 41423_2025_1264_MOESM4_ESM.xlsx-Table_S15-Unnamed_1

Genes (125): ALG8 ANXA2 AQP3 ARHGEF39 ARID5B ARPC1B ATF3 ATP2A2 BCL6 BLTP3B CAPNS1 CAPRIN1 CCT4 CD44 CDC27 CDYL2 CERS2 CLTB CMTM7 COMMD4 COPS6 COPS8 CYLD DAD1 DCAF7 DDR2 DIABLO DTL DTYMK DUT E2F6 EIF4A3 EMP3 ENO1 ENY2 ERC1 ESYT2 FBXO28 FGFR1OP2 FLOT2 FOXK2 FTH1 FYB1 GAB1 GLDC GNG12 GRB2 GTSE1 HACD1 HMCES HNRNPLL ID1 IFNAR2 KIF2A KPNB1 LACTB LANCL2 LGALS1 LIFR LIPA LPCAT3 MAPKAP1 MCUB MED27 MICAL2 MTX1 MYH9 MYO19 NANOS1 NAT10 NAV1 NDUFAF1 NUBP1 OAZ2 PANK2 PARP8 PATL1 PEX13 PFKP PLAUR POC1A PPP4R3B PRDM2 PRPS1 PRSS22 PTGER4 PTPRC PTPRE RAB30 RNF34 RUVBL2 SEC14L1 SGK1 SIPA1L2 SKA2 SLC12A7 SLC16A1 SLC35B1 SLC35E1 SLC43A1 SLC52A3 SLC9A1 SLCO2B1 SMC4 SNRPB SORCS2 SPPL2A SPTBN1 SRP72 STXBP1 TCP11L1 TIGAR TMED2 TMEM126A TMEM258 UBE2J2 UBE2L3 UBE2S UBR1 USP18 WDR4 WTAP XPR1 YBX1 ZFAND3
Column: 41423_2025_1264_MOESM4_ESM.xlsx-Table_S23-Table_S23_List_of_the_125_human_homologs_of_Ovol1_target_genes_that_are_upregulated_in_AD_epidermis

Paper: PMC11868582 (part 2 of 2)
